Gene lists read by software from the paper's tables and supplementary files (Rummagene). Names were converted to human gene symbols, whatever the organism studied; row order is not kept.

Genes (240): ABCC1, ACO1, ACSF2, ACSL3, ACSL4, ACVR1B, AGPAT3, AIFM2, AKR1C1, AKR1C2, AKR1C3, ALB, ALOX12, ALOX12B, ALOX15, ALOX15B, ALOX5, ALOXE3, ANGPTL7, ANO6, ARRDC3, ASNS, ATF3, ATF4, ATG13, ATG16L1, ATG3, ATG4D, ATG5, ATG7, ATM, ATP5MC3, ATP6V1G2, AURKA, BACH1, BAP1, BECN1, BID, BMAL1, BNIP3, BRD4, CA9, CAPG, CARS1, CAV1, CBS, CD44, CDKN1A, CDKN2A, CDO1, CEBPG, CHAC1, CHMP5, CHMP6, CISD1, CISD2, CS, CXCL2, CYBB, DDIT3, DDIT4, DNAJB6, DPP4, DRD4, DRD5, DUOX1, DUOX2, DUSP1, EGFR, EGLN2, EIF2AK4, EIF2S1, ELAVL1, EMC2, ENPP2, EPAS1, FADS2, FANCD2, FBXW7, FH, FLT3, FTH1, FTL, FTMT, G6PD, GABARAPL1, GABARAPL2, GABPB1, GCH1, GCLC, GDF15, GLS2, GOT1, GPT2, GPX2, GPX4, HAMP, HAVCR1, HBA1, HELLS, HERPUD1, HIC1, HIF1A, HILPDA, HMGB1, HMOX1, HNF4A, HRAS, HSD17B11, HSF1, HSPA5, HSPB1, IDH1, IFNG, IL33, IL6, IREB2, ISCU, JDP2, JUN, KEAP1, KLHL24, KRAS, LAMP2, LONP1, LPCAT3, LPIN1, LURAP1L, MAFG, MAP1LC3A, MAP3K5, MAPK1, MAPK14, MAPK3, MAPK8, MAPK9, MIOX, MT1G, MT3, MTDH, MTOR, MUC1, MYB, NCF2, NCOA4, NF2, NFE2L2, NFS1, NGB, NNMT, NOS2, NOX1, NOX3, NOX4, NOX5, NQO1, NRAS, OTUB1, OXSR1, PANX1, PCK2, PEBP1, PGD, PHKG2, PIK3CA, PLIN2, PLIN4, PML, PRDX1, PRDX6, PRKAA1, PRKAA2, PROM2, PSAT1, PTGS2, RB1, RELA, RGS4, RIPK1, RPL8, RRM2, SAT1, SCD, SCP2, SELENOS, SESN2, SETD1B, SIRT1, SLC1A4, SLC1A5, SLC2A1, SLC2A12, SLC2A14, SLC2A3, SLC2A6, SLC2A8, SLC38A1, SLC3A2, SLC40A1, SLC7A11, SLC7A5, SNX4, SOCS1, SP1, SQSTM1, SRC, SRXN1, STAT3, STEAP3, STMN1, TF, TFAP2C, TFR2, TFRC, TGFBR1, TLR4, TMBIM4, TNFAIP3, TP53, TP63, TRIB3, TSC22D3, TUBE1, TXNIP, TXNRD1, UBC, ULK1, ULK2, VDAC2, VEGFA, VLDLR, WIPI1, WIPI2, XBP1, YWHAE, YY1AP1, ZEB1, ZFP36, ZFP69B, ZNF419
Column: Table_1.docx-0-Driver; Table_1.docx-0-Unnamed_1
Caption: (54). After removing duplicate genes, in all, 258 FRGs were available for analysis ( **Supplementary Table 1**)  Click here for additional data file

Genes (57): ABCC1, ACSL3, AKR1C3, ASNS, ATG13, ATG16L1, ATG3, ATG5, ATG7, AURKA, CA9, CAPG, CARS1, CBS, CDKN2A, CDO1, CISD1, DNAJB6, EIF2S1, ELAVL1, FANCD2, FTH1, G6PD, GABARAPL1, HELLS, HIF1A, HILPDA, HMOX1, HRAS, HSF1, LONP1, MAFG, MAPK3, MT3, MYB, NCF2, NQO1, NRAS, OTUB1, PGD, PRDX1, RRM2, SLC1A4, SLC1A5, SLC2A1, SLC38A1, SLC7A11, SQSTM1, SRC, SRXN1, STMN1, TFRC, TRIB3, TXNRD1, VDAC2, VEGFA, YY1AP1
Column: Table_4.docx-0-ID
Caption: subsequent Univariate Cox regression analysis, 58 FRGs were correlated with overall survival (OS) (p<0.01; **Supplementary Table 4**)  Click here for additional data file

Genes (78): ABCC1, ACSL4, AIFM2, AKR1C1, AKR1C2, AKR1C3, ALB, ALOX12, ALOX15, ALOX15B, ASNS, ATF3, AURKA, BAP1, CAPG, CAV1, CDKN2A, CS, CXCL2, DDIT3, DDIT4, DNAJB6, DRD4, DUOX1, DUSP1, EGLN2, EMC2, ENPP2, FANCD2, FTH1, FTL, G6PD, GLS2, HAMP, HELLS, HRAS, HSF1, HSPA5, HSPB1, IL6, MAFG, MAPK3, MIOX, MT1G, MT3, MYB, NF2, NNMT, NOS2, NOX1, NOX4, NOX5, NQO1, NRAS, PML, PRKAA2, PTGS2, RPL8, RRM2, SLC1A4, SLC1A5, SLC2A1, SLC2A14, SLC2A6, SLC38A1, SLC7A11, SQSTM1, SRC, SRXN1, STEAP3, STMN1, TFRC, TP63, TUBE1, TXNRD1, YY1AP1, ZFP36, ZNF419
Column: Table_3.docx-0-Gene
Caption: FRGs (79/258), was differentially expressed in HCC tissues and non-tumor para-cancer tissues (FDR<0.01, |logFC|>1; **Supplementary Table 3**)  Click here for additional data file

Paper: PMC10083400
